Paper: PMC9251002
Gene lists read by software from the paper's tables and supplementary files (Rummagene). Names were converted to human gene symbols, whatever the organism studied; row order is not kept.

Column: Table_2.xlsx-Sheet1-Unnamed_1
Caption: TH1, TH2, TH17, Tfh, and Treg cells, was used for clustering, as shown in **Supplementary Table S2**  Click here for additional data file
Genes (5): IL17A, ASB2, CD70, B3GAT1, CCL3L1

Column: Table_2.xlsx-Sheet1-Unnamed_2
Caption: TH1, TH2, TH17, Tfh, and Treg cells, was used for clustering, as shown in **Supplementary Table S2**  Click here for additional data file
Genes (5): TBX21, CSRP2, IL17RA, CD72, CDK5R1

Column: Table_2.xlsx-Sheet1-Unnamed_3
Caption: TH1, TH2, TH17, Tfh, and Treg cells, was used for clustering, as shown in **Supplementary Table S2**  Click here for additional data file
Genes (5): ADAM8, CLEC5A, PDCD1, C2CD4A, DAPK1

Column: Table_2.xlsx-Sheet1-Unnamed_4
Caption: TH1, TH2, TH17, Tfh, and Treg cells, was used for clustering, as shown in **Supplementary Table S2**  Click here for additional data file
Genes (5): AHCYL2, BCL6, C2CD4B, DLC1, FOXP3

Column: Table_2.xlsx-Sheet1-Unnamed_5
Caption: TH1, TH2, TH17, Tfh, and Treg cells, was used for clustering, as shown in **Supplementary Table S2**  Click here for additional data file
Genes (5): DNAJC12, CA2, ALCAM, CD200, ITGA4

Column: Table_2.xlsx-Sheet1-Unnamed_6
Caption: TH1, TH2, TH17, Tfh, and Treg cells, was used for clustering, as shown in **Supplementary Table S2**  Click here for additional data file
Genes (5): CD83, L1CAM, DRC2, DUSP6, B3GALNT1

Column: Table_2.xlsx-Sheet1-Unnamed_7
Caption: TH1, TH2, TH17, Tfh, and Treg cells, was used for clustering, as shown in **Supplementary Table S2**  Click here for additional data file
Genes (5): GNAI1, CEACAM3, CD84, LIPA, BBS12

Column: Table_2.xlsx-Sheet1-Unnamed_8
Caption: TH1, TH2, TH17, Tfh, and Treg cells, was used for clustering, as shown in **Supplementary Table S2**  Click here for additional data file
Genes (5): BST1, FGF2, LRP1, IL17C, LAMP3

Column: Table_2.xlsx-Sheet1-Unnamed_9
Caption: TH1, TH2, TH17, Tfh, and Treg cells, was used for clustering, as shown in **Supplementary Table S2**  Click here for additional data file
Genes (5): LRRC42, GPR18, CD151, NRP2, IL17F

Column: Table_2.xlsx-Sheet1-Unnamed_10
Caption: TH1, TH2, TH17, Tfh, and Treg cells, was used for clustering, as shown in **Supplementary Table S2**  Click here for additional data file
Genes (5): CD47, IL17RC, MARCO, OSBPL1A, CEBPA

Column: Table_2.xlsx-Sheet1-Unnamed_11
Caption: TH1, TH2, TH17, Tfh, and Treg cells, was used for clustering, as shown in **Supplementary Table S2**  Click here for additional data file
Genes (5): PDE4B, MMP12, IL17RE, CD48, ADA2

Column: Table_2.xlsx-Sheet1-Unnamed_12
Caption: TH1, TH2, TH17, Tfh, and Treg cells, was used for clustering, as shown in **Supplementary Table S2**  Click here for additional data file
Genes (5): CD52, MNDA, IL23A, PHLDA1, CLEC10A

Column: Table_2.xlsx-Sheet1-Unnamed_13
Caption: TH1, TH2, TH17, Tfh, and Treg cells, was used for clustering, as shown in **Supplementary Table S2**  Click here for additional data file
Genes (5): CD53, ILDR1, MRC1, PLA2G4A, CLEC4A

Column: Table_2.xlsx-Sheet1-Unnamed_14
Caption: TH1, TH2, TH17, Tfh, and Treg cells, was used for clustering, as shown in **Supplementary Table S2**  Click here for additional data file
Genes (5): CD59, MS4A6A, RAB27B, LONRF3, CSF1R

Column: Table_2.xlsx-Sheet1-Unnamed_15
Caption: TH1, TH2, TH17, Tfh, and Treg cells, was used for clustering, as shown in **Supplementary Table S2**  Click here for additional data file
Genes (5): SH2D6, CTSS, RBMS3, CD6, PELO

Column: Table_2.xlsx-Sheet1-Unnamed_16
Caption: TH1, TH2, TH17, Tfh, and Treg cells, was used for clustering, as shown in **Supplementary Table S2**  Click here for additional data file
Genes (5): TNIP2, RNF125, CD68, SYNM, PLEK

Column: Table_2.xlsx-Sheet1-Unnamed_17
Caption: TH1, TH2, TH17, Tfh, and Treg cells, was used for clustering, as shown in **Supplementary Table S2**  Click here for additional data file
Genes (5): PRSS23, DPP4, ABCA1, CD7, TMPRSS3

Column: Table_2.xlsx-Sheet1-Unnamed_18
Caption: TH1, TH2, TH17, Tfh, and Treg cells, was used for clustering, as shown in **Supplementary Table S2**  Click here for additional data file
Genes (5): PTGIR, LRRC32, CD96, GATA3, ABCB1

Column: Table_2.xlsx-Sheet1-Unnamed_19
Caption: TH1, TH2, TH17, Tfh, and Treg cells, was used for clustering, as shown in **Supplementary Table S2**  Click here for additional data file
Genes (5): CFHR3, MC5R, BIRC5, ST8SIA4, ADAMTS12

Column: Table_2.xlsx-Sheet1-Unnamed_20
Caption: TH1, TH2, TH17, Tfh, and Treg cells, was used for clustering, as shown in **Supplementary Table S2**  Click here for additional data file
Genes (5): ANK1, MICA, CDC25C, CHRM3, STAB1
